Gene lists read by software from the paper's tables and supplementary files (Rummagene). Names were converted to human gene symbols, whatever the organism studied; row order is not kept.

Genes (21): APC, ATM, BMPR1A, CDH1, MET, MLH1, MSH2, MSH6, MUTYH, NF1, PMS1, PMS2, PTEN, SDHB, SDHC, SMAD4, STK11, TP53, TSC1, TSC2, VHL
Column: 1471-2148-12-114.nxml--Gene_HGNC_code
Caption: resulted in significant evidence of lineage-specific positive selection, 6 genes in ancestral lineages and 1**2**  Summary of parameter estimates and likelihood scores for the model of best fit showing evidence of positive selectionLineage-Specific AnalysesEuarchontoglires Ancestral BranchSTK11Primate Ancestral BranchCDH1Hominidae Ancestral BranchVHLChimpanzee Extant BranchTSC2Gorilla Extant BranchMSH2MSH6ATMOrangutan Extant BranchTSC1Marmoset Extant BranchMuridae Ancestral BranchMurinae Ancestral BranchSDHCRat Extant BranchMADH4NF1Guinea pig Extant BranchRabbit Extant BranchMLH1MUTYHBHDSite-specific AnalysesPMS1PMS2TP53

Genes (22): APC, ATM, BMPR1A, CDH1, FLCN, MET, MLH1, MSH2, MSH6, MUTYH, NF1, PMS1, PMS2, PTEN, SDHB, SDHC, SMAD4, STK11, TP53, TSC1, TSC2, VHL
Column: 1471-2148-12-114.nxml--Ensembl_Identifier

Genes (16): ATM, CDH1, MLH1, MSH2, MSH6, MUTYH, NF1, PMS1, PMS2, SDHC, SMAD4, STK11, TP53, TSC1, TSC2, VHL
Column: 1471-2148-12-114.nxml--Gene

Paper: PMC3563467
